Paper: PMC9377018 (part 2 of 3)
Source: Rummagene, which extracts columns of genes from supplementary tables. Genes are given as human symbols even where the study used another organism, and not in the table's order.

Column: Table_5.xlsx-C1Q_MФ-Genes
Caption: those macrophage states with a minimum of 30 DE genes between COPD and control (**Table S5**)  Click here for additional data file
Genes (2200): HNRNPDL, GBP1, PARVG, PCBP1, TCIRG1, ORMDL1, DARS1, RPL12, ANXA5, IL13RA1, NCBP2, ARHGAP30, LAPTM4A, TEX2, SDCBP, CHMP1B, FFAR4, HP, KDM2A, CANX, OSBPL2, ILRUN, GNB1, PDXDC1, HSPH1, RPS27, RAP2B, IRAK4, BAZ1B, TCP1, MRPL19, PANK3, KLF3, SRSF10, PIK3C3, MCOLN1, ATP11B, PPP4R2, STK10, COPA, RPS18, GATAD1, PLBD1, SPART, TGM2, HNRNPC, PLEK, STAT6, MED4, H2AZ2, STAM, ARFGEF2, NIFK, BAZ2B, HINT3, MTMR6, STAT2, COMMD10, ENOSF1, DNMT3A, FBXW7, EMP3, DNAJC2, SNW1, ELMO1, DCAF6, ANPEP, ACP5, FBP1, TOR1AIP1, MLEC, PSMB2, DR1, EPRS1, MBTPS1, WASHC2A, LYN, TRPM7, TYMP, COPS9, CAPRIN1, C1QC, PTMA, MAPK1, PIGBOS1, ZDHHC20, COP1, MOB1A, TTC3, HSD17B11, ACBD6, CRBN, SDF4, MRC1, PAPSS1, EXOC5, NEK6, SLF2, DCSTAMP, WDR82, IGF2R, TUBGCP2, AVPI1, ZBTB1, ARL6IP1, TMEM70, RAC2, YWHAB, HLA-DPA1, HNRNPA1, IL6ST, FAM91A1, ERCC6L2, HLA-DQA1, SZRD1, ZNF217, PACSIN2, KLHL18, RNF14, SETD3, RPLP2, BCAT1, SFPQ, HSP90B1, MAN2B2, ASAP1, RAB8B, GAK, TMEM14C, SERINC3, CTNNA1, MAP3K2, UBR5, ABCG1, CTSA, KMT2C, RPL27, IQGAP1, STUB1, DNAJC7, PRRC2C, CCNG2, SERINC1, MAN1A1, STX4, DENND5A, OST4, EIF2AK1, PSMD12, SCPEP1, SMIM10L1, EHBP1L1, REEP3, SLC25A24, ARGLU1, BLOC1S6, CEPT1, MYO5A, CCNL1, CSF1R, EVI2A, CHD8, SSB, S100A4, GOLM1, ITGB1, RIGI, RPS4X, SURF4, STARD3NL, AGA, USP7, PSENEN, PDIA6, ZNF706, FGFR1OP2, SNX13, SDAD1, BAG1, CPQ, RDX, RAB4A, APLP2, COMMD1, SOS2, ARCN1, ASH1L, CDK12, VDAC3, COPB1, TIPARP, SNX3, IFIT5, NSL1, SRPRA, ZNF267, RPL19, ATP6V1G1, EFR3A, CNIH1, FNBP1, CCDC90B, UBR2, STAM2, DCTN2, TRIM56, HNRNPR, MAN1A2, CPSF6, LDHA, MAP3K8, SETD2, SND1, SUPT5H, ACIN1, CALM1, UTP6, ACADM, SPTAN1, MTHFD2, PBRM1, DDX6, RIN3, TENT2, STAU1, CYRIB, SOS1, EIF4H, PDE8A, IFI27, FEZ2, OAS2, PARP4, ITGAE, RPL23, REL, TM9SF2, TAOK3, CD2AP, SBNO1, TNIP1, CNOT1, FKBP15, LMBRD1, PPP1CA, RPS3A, TAF15, PFDN5, FTL, JTB, DSTN, PPP2R3C, OSBPL11, MRPL47, ERBIN, HPS5, TRIR, MRPL21, NCK1, PSMD4, TCF7L2, IDI1, SUGT1, CSDE1, POLR2G, CPT2, G3BP2, DNAJC15, RPS12, CUL5, KIAA1586, DDI2, ADD1, YWHAG, ACAA1, SUMF1, LCP1, GGA1, LAMP1, RBM26, ATM, LAPTM5, HNRNPK, INTS10, TBK1, RASSF3, ACOT13, SPAG9, LPXN, PPIP5K2, UBE2Q2, MEAF6, RAD23B, LIPA, CD84, TFRC, ATAD1, UBASH3B, NIT2, SLCO2B1, CUL3, MED8, UQCRB, TUFM, CLTA, SMCO4, SEC11C, TPR, SIDT2, FKBP3, SPRED1, ZC3H14, RXRA, MYL6, UQCRH, IDH1, CCDC93, MAP7D1, NDUFAF8, ATP5F1A, RPS21, FLNA, ANKRD12, GMPS, SFT2D2, APC, GNS, CHMP3, USP15, MT-CYB, CERT1, BRWD1, DDIAS, NIPBL, OLA1, CUTA, CLEC12A, GRB2, EID1, WDR70, DOK2, FADS1, LMNA, MYO6, SPI1, EIF3J, C8B, UBE2D3, JKAMP, GLYR1, NDUFB8, TUSC2, IST1, PABPC1, IQGAP2, ENSA, HNRNPM, OPN3, DDX60L, ACAT1, WASHC4, LYZ, TRIP11, SGK1, TAGLN2, NOB1, TET2, DDRGK1, YBX3, ARPC5, GIT2, FBXL5, RAB1A, RAP2C, SEPTIN7, CD36, ZNF451, CHD2, AP3B1, TMCO1, VPS26A, BIRC6, PAIP1, CISD3, RSU1, DDT, CIRSR, ARID4A, ITFG1, CBL, TAF1B, DNAJB14, G6PD, PPIA, TMEM183A, GLIPR2, EMC10, HDGF, PSMC5, IARS2, FAM177A1, CYRIA, JMJD1C, ZDHHC6, ARL11, CLEC2B, UBAP2L, VCAN, TPP2, RPL5, SPCS3, ENY2, BACE1, ARHGAP25, EEF1D, CAMK2D, GTF2E2, RPL24, ARF3, MEGF9, GTF2I, G3BP1, BTG1, SH3BP2, P2RY13, PIP4K2A, CTSL, PGM2, PDE4DIP, SMC1A, MOB1B, CAPZB, RIOK1, IFI6, CSNK1A1, EIF2B3, RPL18A, HERPUD2, RAB5A, CDK5RAP2, RRAGD, UFM1, DNAJC8, GM2A, MYCBP2, ALDH3A2, GPATCH2L, LHFPL2, RBM19, HNRNPA0, MYOF, FBXO9, PGD, DNAJB12, TIGAR, PCGF5, MFSD6, RPL30, CAPZA1, AP1AR, UBC, HUWE1, NANS, DAP3, TRIM44, ATP6AP2, RPL6, PPP1R12A, CXCL16, PLOD3, PHACTR1, PDCD10, TIMCC, APOL4, TIPRL, TFAM, PYGB, PPM1A, NDUFS1, NBN, RPS19, ACTG1, UBAP1, CFLAR, RPL13, RAB21, NIPA2, FAHD1, PIK3AP1, STAT3, CHLSN, ZNF622, SERBP1, THRAP3, LRP1, ECHDC1, AKIRIN1, KDM1A, COMMD6, DTX3L, RECQL, RAP1A, WSB1, RTN4, SNX5, HAVCR2, SNX4, ENO1, NKTR, CLTC, CASP10, ALDOA, HPGD, IDE, DYNC1H1, MRPS35, DICER1, ATP6V1F, NUTF2, SELENOF, HLA-DPB1, RHOA, TMBIM4, RDH11, APBB1IP, SLC75A1, RPL41, TOR1A, ZNHIT1, ASXL2, MPZL1, PAK2, MAN2A1, PPID, CALCOCO1, EML4, GLG1, AP1S2, HM13, FPR3, PCNP, MCUB, GSN, PPP1R15A, MPHOSPH8, TOPBP1, PSMC3, TREM2, CUL4A, AQP9, CCT6A, SMG1, PTPN2, U2AF2, POLR1F, DDX42, SRGN, AQP3, CUL2, CPVL, STX8, GPNMB, TMSB10, SLC43A3, CORO1B, YY1, RRAGC, SLC27A3, MPC2, PSMD14, EAPP, ROCK1, ATP5F1B, CNTRL, RPL26, RNPEP, OSBPL8, AZIN1, METTL9, SCFD1, HSPA5, DPM1, BACH1, GPATCH8, CD276, AKAP11, RPL35A, SETX, RASSF5, TMEM167A, TSR2, MSR1, GSK3B, SLC25A36, RPL38, GADD45GIP1, MIIP, CHM, NELFCD, PPM1K, NAP1L1, SLFN11, PANK2, RPL28, ZFAND5, ARID1A, RPF1, CEBPG, PDCD6, IER2, FAU, IFT20, SQSTM1, RANBP1, RPL31, MBP, IRF2, GLUL, TSLIG1, GFM1, PAFAH1B1, RAP1GDS1, PDIA4, NUB1, FGD5, OSTC, USP14, UFL1, RPS9, HAUS2, RALBP1, UBA52, CD53, CPSF3, DYNC1LI1, SLC25A46, TRPC4AP, EP300, FDX1, LTA4H, PTPRA, UQCR10, GNAS, ST3GAL1, PRP4K, ACADVL, KCTD5, ABI1, MMUT, TMOD3, OGFRL1, RBM39, LAMTOR1, MX1, YME1L1, SCAMP2, PRXL2A, S100A11, ANXA7, VBP1, UTRN, TCAIM, SON, ASF1A, KHSRP, PPP4R3B, RNF111, PILRA, TMEM33, EFHD2, CGGBP1, FAM50A, KIDINS220, CREBRF, ERAP2, RPS3, ZFYVE16, USO1, USP47, SNX9, SUZ12, NDUFA12, TXNL4A, MT-ND1, EIF4E2, KDELR1, TMEM165, NPTN, BAZ2A, BRD9, TMED10, DOCK8, ZCCHC2, SURF1, AMIGO2, FNTA, GPCPD1, SARAF, RHOQ, TXNRD1, SRSF11, RTF2, PSMD7, ING3, ANKLE2, USP8, GLO1, LST1, RPL35, NDUFA13, FERRY3, SMAP2, NBR1, ADCY7, PSAP, IFNAR1, COXFA4, POMP, PPP2CA, BPTF, BRI3, C5AR1, VPS41, MFSD1, ATF7IP, ANXA4, CHCHD10, TAPBP, MT-ND4L, XIAP, GPI, KDM1B, SNF8, LLPH, ID3, RPL39, IMPDH1, PDHA1, UBE2A, TUBA1A, BLOC1S1, MIF, HLA-F, SLC4A1AP, LUZP1, TMEM38B, NDUFB2, ATL3, CLOCK, ITGAX, RPLP1, DIAPH2, NDUFS4, MT-CO1, PRNP, ABCC3, RASAL2, PICALM, PABPC4, FH, HSPA8, ADAR, MAPKAP1, RAB7A, NRIP1, PAFAH1B2, BLTP1, ZYX, HP1BP3, TBC1D1, HTATSF1, SH3BGRL3, PDHB, MSH6, EPB41L4A, PCOLCE2, PYGL, USP3, MYL12B, HDDC2, HIPK3, ADPGK, MAGT1, KCNAB1, PTPRO, CORO1C, CCDC125, HDAC2, CAMK1D, GPSM3, PGK1, MTMR12, ABI3, FAR2, RNF130, ATP6V1A, MGAT4A, LAMTOR3, ZFAND6, SAP18, TRAM1, UBE2G2, HNRNPH1, PPP3CA, S100A10, IKBIP, CHD9, EIF1, U2SURP, PRKAR1A, TAOK1, EPS15, SGMS2, PRDX4, BRD2, H2AZ1, PRDX1, ATRAID, MT-ND2, FTH1, EIF4G2, HNRNPA2B1, NRBP1, RPS2, CBX3, NLRC4, SRSF6, PSMD8, PTEN, LMAN2, MTPN, RGCC, VMP1, CAPG, SLC7A7, CYBB, LAIR1, PRELID1, CTSS, LY86, CCL18, UXS1, FBXO7, DDX46, LARP1, LGALS1, GPR65, SUDS3, DCUN1D5, NT5C2, EIF3I, IFIT2, ATP5MC3, MAPRE1, XBP1, SEC31A, SERF2, SWAP70, GLUD1, SELENOW, WDR43, MTDH, ACSL1, MED13, LRPPRC, MAPKAPK2, SIRPA, NCOA4, ARFGEF1, CRYBG3, DIS3, XRCC6, MBNL1, PHF3, ATP6V0B, CLCN3, ERAP1, SCYL2, APPL1, TMPO, SCIMP, LACTB, MOSPD2, IDH2, YARS1, PRKRIP1, LCOR, IGF1, SELENOH, YTHDF2, SRRT, SLU7, UBE2B, HEXA, VPS4B, SHOC2, PHTF2, NOL8, SLTM, GRK3, LIN7C, DHX36, RPL4, TK2, IPO8, HDLBP, PDAP1, ACSL3, STAG1, METTL5, MRPL15, DYNLL1, UHMK1, SCARB2, MICAL1, CWC15, EVI5, ABCF1, BTF3, AKIP1, BOD1L1, PRPF8, SLC43A2, TANK, HMGCS1, MR1, DDX52, DMAC1, MPP1, LTN1, SSU72, MT-CO3, DPP9, PTGES3, HK2, CYLD, DPH3, CD9, ESCO1, CCT8, TMEM126B, SMARCC2, COG2, GRPEL1, FGR, NEDD8, SSH2, CEP63, AK3, ARL8B, RPN2, CTNNB1, ANKRD11, EDEM3, GSTO1, TIA1, RBM23, IFNGR1, WDFY1, PIK3R1, COTL1, USP16, GNL2, GRIPAP1, ATRX, PCMT1, STMP1, CALU, CCT5, CITED2, NUPR1, BST1, RPS15, C6orf62, SERP1, CYB5R4, CDK13, EIF3D, SYNRG, HLA-DQA2, MS4A4A, ARMC8, ADSS2, IRF8, SIPA1L2, LYST, RPL29, CD47, BLZF1, PPP2R5A, EZR, GLRX, DCTD, TRIP12, PGRMC2, BUB3, SRP14, ATP1A1, SPG21, KIF1B, BCLAF1, ERGIC1, MGAT1, PWP1, ITPK1, SIVA1, TMSB4X, IRF1, ANP32A, PPP4C, RPL27A, ETNK1, CD46, PPIG, LGALS8, GABARAPL1, IGFBP2, CARD16, RAD21, NIPSNAP2, A2M, ATP5MK, PARP1, MDM2, MRPS34, TOP2B, ARF1, SPTLC1, RABGAP1, RALB, PPFIA1, ECH1, MBD2, EMC3, ATXN7L3B, HNRNPU, TMEM87A, GOLGA7, KCNAB2, RPS29, NOP14, SCCPDH, ZNF638, USP9X, CST3, ACER3, PPP1R21, EEA1, CAPZA2, PIAS1, TCEA1, CPM, GSR, GCC2, OLR1, MANBA, RUNX1, AZI2, IL10RB, UBTF, CFL1, OS9, CDKN1B, FABP3, NOP10, TRIP4, FAR1, ITGAM, DNTTIP2, TOMM40, RNF10, LARS1, MICOS10, SPIRE1, GALNT6, FERMT3, ZNF146, SDCCAG8, SLC8A1, PAPOLA, PCNT, OSTF1, BLTP2, GRINA, NOP53, ABHD12, SRSF5, SENP6, ZC3H13, PTAFR, YWHAZ, BST2, UBQLN1, GINM1, SET, P4HB, RIF1, RAB11A, SRSF7, AHCYL1, MARK2, DAB2, TNFSF10, IL10RA, SETDB2, PARP9, BMP2K, MPC1, HVCN1, GOLGA4, GPX4, SNX2, AGGF1, ACAA2, ZCCHC9, KLHL9, TYROBP, CWC22, POLD3, BHLHE40, MINDY2, NUCLEOLIN, IREB2, ATP2B1, DYRK4, CDC5L, TNRC6A, SAMD9, CMTM6, RNF11, GGA2, SLC25A3, RNF168, FXR1, INSIG1, CHD4, SMCHD1, ESD, CD74, TRMT10C, TASOR, TIMM8B, SLC38A6, ANAPC4, OXR1, PDXK, PPM1G, SORL1, SNX1, VAPA, TAF7, GIGYF2, TUT4, PDIA3, KCTD20, PLAUR, ARID4B, GPD1, CD68, ARRB2, PRR14L, LUC7L3, MIA2, DDX3X, SLC47A1, HPS1, DOCK11, AQR, QKI, BPNT2, BAZ1A, RASGEF1B, SLC11A1, LYRM2, CLIC1, PDLIM5, PSMA7, HSPA9, FCHO2, GNB4, RNF149, TGOLN2, NCEH1, ATP1B3, ABR, KIF5B, TNKS2, GNL3, CIAO1, WAC, PTPN1, MIS18BP1, MLKL, ATP6AP1, YIPF6, LY6E, MBNL2, FGD2, IPO7, BICD2, CD52, SEPTIN9, NR3C1, TNFRSF1B, UBE2H, NDUFB5, CDC50A, NIN, PMP22, SAR1A, RPLP0, NDUFB7, RNMT, ATP6V1C1, BLTP3B, PJA2, CREG1, DENND2D, TGFBR2, SPARC, HSD17B4, RPS8, SMC3, ABCG2, SEC63, TSPO, CSTB, IGSF6, NRP1, SMU1, PTMS, ZBTB33, FN1, EIF2S3, SYF2, GOLGB1, SLMAP, SPEN, FYTTD1, ARRDC4, KYNU, MORF4L2, PAK1IP1, DDX21, ITIH5, CD63, MAPK6, PPHLN1, NUMB, TBC1D23, IMMT, ZNFX1, MARCHF7, TLR8, BSG, SPTSSA, GSTP1, TLR4, PECAM1, STOM, RPS16, PGGT1B, RAP2A, TRIM25, ADTRP, CAPN7, TFEC, PLPBP, PRKDC, CBR1, WNK1, TMBIM1, REV3L, CCT3, PFN1, PURB, GPRIN3, URI1, ACOX1, RCAN3, GHITM, THEMIS2, ARHGDIA, TMEM63A, ACAP2, HMGB1, ADH5, SPPL2A, MT-ND5, DNAJC10, KMT2A, CD164, ACBD3, HSPA4, SLK, WDR83OS, TM6SF1, LTV1, NUCKS1, ANAPC7, CYFIP1, GOLM2, TRMT1L, PSME4, BID, SNX17, DNASE2, BAG5, FMR1, ERP44, SEPTIN11, DNM2, SNAP23, GALNT1, UTP11, CASP4, HADHB, ACBD5, RPL34, DNM1L, SASH1, NSMAF, DDX17, CD300LF, BZW1, KLHL6, GLRX5, ZFP36L2, WDR36, JOSD1, STT3B, RAB14, ATP6V0D1, DBNL, GABARAP, SLC3A2, NDUFA5, OSBPL9, STIP1, ZEB2, RBBP6, COMMD7, CHMP2B, ATP5F1E, NONO, ATXN3, ZDHHC5, GRK6, CASP3, EIF3M, COPZ1, SNRNP200, AGRP, COLGALT1, HMG20B, IVNS1ABP, TOLLIP, MNDA, CD82, SRA1, KRAS, GNAI3, CTSB, GIMAP4, SPCS2, PSMD2, ACTN1, ACTB, RPL37A, FER, NDUFS2, TOMM70, CCSAP, ZNF106, FAM89A, TPM4, CPPED1, RIPK1, RBMX, PHF20L1, TULP4, SYNGR2, CDV3, C1QB, RABEP1, RAD17, UFC1, PNN, HLA-DMA, RTF1, ISG15, CMTM3, GDI2, ILF2, GOLGA1, EMILIN2, CRYBG1, GMFG, TRAPPC11, ARHGAP31, ERP29, ATP6V1B2, TM9SF3, DPYSL2, TNPO1, RPS15A, TBC1D5, PITPNA, HYCC1, CORO2A, PNISR, AKAP10, RSPH3, UBE2J1, PSMD1, CMAS, ADAM10, SNRNP27, APOBR, SMARCA5, TMBIM6, CD59, TXNDC12, TSPAN14, ZMIZ1, MAFB, IL2RG, TRIM14, RB1, ARV1, PSMC2, CREB1, FMNL2, RBM22, RHEB, RMDN1, POLR2B, HMGN1, AKAP9, HERPUD1, GPR108, MCFD2, DENND4C, CCDC50, RNASEL, RPS14, NAGA, ALDH3B1, RPS5, TBCA, BHLHE41, EIF2S2, SELENOS, ITM2B, NCF2, ACSL4, ATF6, RASA1, VCP, PPP1R2, CCNL2, HLA-E, RBBP7, LITAF, GLIPR1, WAS, BRD7, UTP3, PLGRKT, MINK1, COPB2, CCNYL1, PCF11, EIF4EBP2, TBC1D2, TSG101, PPP1CB, GLS, IARS1, SEL1L3, SMARCC1, GSPT1, AFG3L2, RPS6, GPR34, GNAI2, EPB41L3, SMIM15, FYB1, LPCAT2, MDFIC, TLK1, OGA, SEC14L1, PEPD, NDUFB1, DPP7, CLTB, TIAL1, DUSP1, TACC1, SUB1, THOC7, ACO1, GPBP1, BTAF1, POLE4, FOXN3, SLC25A5, RPS24, DTNBP1, ATF1, PLEC, SKIL, IFIH1, SLC12A6, ERO1A, FKBP5, MYO1E, TMED5, PHACTR2, EEF1A1, UBE2V2, OAZ1, NUS1, CLIC4, MAP1LC3B, RHOT1, GRN, GPATCH11, PCM1, PTPRC, CYP20A1, PBDC1, ZFR, EIF4B, GBP3, ADIPOR2, VDAC1, SLC31A1, RIT1, ILF3, SSR1, ARF6, STAC, ME2, FCGR2A, PITPNB, SLA, FAM120A, SORT1, FBXO11, RPS13, DRAP1, TUT7, EIF4G1, VHL, KARS1, TMED2, EXOC3, C19orf53, TMEM14B, FAM107B, ADRM1, PTGER4, HCLS1, OSCAR, SMIM14, ZNF770, ZBTB7A, DIAPH1, NDUFA3, PPIL4, SIRPB1, POGK, MRPL13, YWHAH, CCDC47, GNPTG, TBXAS1, DDX5, NSD3, VDAC2, TMX1, PPP1R7, FABP5, DNAJC13, WASHC5, NCKAP1L, PKM, PDK4, HECA, MYSM1, KMT2E, PLXDC2, FAM32A, ADAM9, TTC17, CPT1A, XPO1, NAPG, BTK, KHDRBS1, HADHA, PSMB6, COPG1, CHMP4B, MRPL16, ALDH1A1, TGFBI, JAK1, RB1CC1, CDC42BPB, MACROH2A1, RUFY3, RAPGEF1, SYNCRIP, POLR3GL, FLVCR2, PTTG1IP, COPS2, POP4, DIMT1, CISD2, LRRFIP1, CALR, NARS1, NDUFB9, SNRNP70, BANF1, PCMTD1, SEL1L, M6PR, CD101, PLA2G15, PSMB10, MANEA, WDFY4, CAB39, ANP32B, PDS5A, PUM2, CAPNS1, STK4, PTBP3, DGLUCY, USP4, CPSF2, PCYOX1, OSTM1, HTATIP2, MEF2A, DST, RSF1, CNTLN, HMGB2, EIF2S1, NCOR1, RBBP4, RNH1, ADAM17, IDS, RPL36, FUCA1, GSAP, SH3BGRL, S100A6, MME, PRPF38B, LNPEP, C3orf38, PPT1, RBPJ, PSMD10, FCGR3A, CALCOCO2, NDUFA11, FLII, FUBP1, POLR1D, RAB2A, COX7B, RGS12, STX7, ITGA5, HNRNPH3, PLRG1, FNDC3B, SP100, ICE1, TXNIP, DDOST, LIMS1, WBP11, ARHGEF28, CAMLG, CLIP1, MKRN1, UBE2L3, RARS1, AP5M1, SLC1A3, SCP2, SKP1, SMC5, DCAF5, MSN, TNFAIP8, DMXL2, GPA33, BROX, FAM13B, YWHAE, CRK, SMARCA2, ATPAF1, TDP2, SERPING1, AP2S1, RPS6KA3, SLC7A8, EXOC7, HNRNPUL1, IMPACT, CLEC7A, HEXB, TNFAIP2, PIK3CB, HLA-A, HLA-C, PTPN12, CRTAM, DCXR, TMEM192, MVP, EIF3K, DCAF7, POR, DDHD1, LRRC57, PHKB, MAF, RRP7A, OSBPL1A, MARF1, B3GNT2, EIF5, RBM25, ITCH, CTSO, CRCP, NDUFA10, TTC7A, ANKIB1, ZFC3H1, NAA15, FRMD4A, VTI1A, IPO5, GCA, IRF2BP2, LNPK, COX18, HSPB1, CDC73, B3GNT5, SLBP, ARPC1B, TNFSF13, ZMPSTE24, EXOC1, CMPK1, VRK2, CCR1, NEU1, NFE2L2, REST, NSUN2, ETFB, MRPS5, NTAN1, MYO1F, HINT1, DNAJC3, RTN3, ARPC2, BEX4, TLN1, CCSER2, SNX27, PSMA3, KLF4, CYBA, SOAT1, FOS, USP1, PFKL, BCAP31, CXorf38, RAB10, COLEC12, MAP4K5, PHAX, MYO9B, TAF10, C1orf122, VPS36, WDR1, FCER1G, PEBP1, CDC42EP3, EPB41L1, VSIG4, CYCS, GCNT1, RPL7L1, STX6, TBC1D9, C11orf58, RBMS1, ABHD2, NPL, SPN, MT-CO2, PCYT1A, CHURC1, MT-ATP8, ST13, WDR41, RPL10A, STAU2, EIF2A, MPHOSPH10, YWHAQ, CTTNBP2NL, EVL, NACA, NAA50, SF1, RUFY1, RAC1, JUN, POLR2L, IFITM3, COMMD8, SF3B5, HSD17B12, NRDC, ASH2L, DOCK2, NAMPT, RAB22A, MBD4, TPP1, CD58, PRELID3B, PSME1, ACTN4, PLD3, TOPORS, CSNK1D, MGAT5, CAMP, LZIC, SEPTIN10, ELOB, NDFIP1, AKR1A1, PPP1CC, MARK3, UTP18, DUSP22, GTF3A, SLC46A3, MT-ATP6, EPAS1, PHLDA3, HHEX, KPNB1, MT-ND4, CSGALNACT2, BECN1, PCBP2, SKAP2, ETF1, CELF2, SEC11A, MGST3, UPP1, PPA2, IVD, PDCD6IP, RPS25, APOC1, PIGT, RCOR1, NDUFC2, TDG, SRRM1, GAPVD1, NAP1L4, ATP6V1D, CD86, RPL15, PRKACB, CYP27A1, PI4K2A, SH3GLB1, LAMP2, CKLF, KCTD12, CUX1, EFTUD2, FGD4, SCAF11, EIF3A, EVI2B, EBNA1BP2, CCDC91, SYK, IL17RA, EIF5A, ANP32E, USP25, UBXN2B, AKAP13, FABP4, COX7A2L, CCNC, UNC93B1, CDC37, CTDSPL2, OTULINL, HDAC1, MAFF, ADI1, IRAK3, ZC3H15, CAPN2, TOR1AIP2, USP32, PRKCD, SIRT7, NSD1, RAB8A, VTA1, IBTK, VIM, PTPN6, APMAP, HCCS, GLB1, SLC15A3, PLIN3, SAMHD1, IRS2, ATXN1, ITPRIPL2, ATP9B, PEA15, FDFT1, HLA-G, TERF1, ZNF281, TBC1D12, MRPL20, DAPK1, TARS1, PFDN2, RSL24D1, TMED4, CTSZ, RCN2, FNBP4, STK17B, LRPAP1, AAK1, ANXA11, MYH9, GALC, TTC14, CEBPB, OPA1, TGFBR1, WAPL, RPS27A, KPNA1, PRDM2, ITGB1BP1, AGPS, ATP6V1E1, KPNA4, KIAA0232, CTR9, NPC2, BIN2, DNAJB6, TMF1, HSP90AB1, HLA-DRB1, HNRNPD, ACTR3, DPP8, UBE2N, BRD8, API5, FCGR1A, BLOC1S2, ZNF518A, RPL11, TERF2IP, TXNL1, GNPTAB, RSRP1, PNPLA6, HOOK3, AGFG1, SRP72, ITGAL, ATP5IF1, RIOK3, RARS2, BPNT1, SBDS, LPL, MPLKIP, WIPF1, TRIM26, PDCD4, NUDC, ESYT1, RBM8A, INIP, PTP4A2, EIF5B, NSRP1, BUD23, COQ2, ERLEC1, LASP1, CMIP, CLPX, SLC9D1, TMEM160, BRCC3, RPL14, GOLIM4, CNPY2, NCSTN, STX12, HNRNPAB, TSN, EFCAB14, LSM14A, CIRBP, SH3BP5, SF3B1, AHNAK, NECAP2, AATF, ATP6V0A1, CYTH1, VASP, MGST1, RBM47, LPP, RCC2, ALCAM, PPCS, PTCD3, MCEMP1, CD109, SKIC3, PDCD2, GUSB, FAM120AOS, TMED9, UBXN4, SPIDR, MACF1, DCP2, GALNT7, ADGRE5, RHBDD2, VMA22, OXSR1, TPI1, TUBB, TPT1, MCMBP, ING2, HLA-DQB1, AFF4, FUS, FUCA2, CTBP2, ATL1, MARCO, SRSF9, RNASE6, RILPL2, MT-ND3, EIF3H, BTBD1, PTPN11, CCDC88A, SQOR, APOE, UFD1, PIK3CA, TNFSF13B, CEP170, GRSF1, ZMAT2, UBE3A, CD163, KIF16B, NUCB1, FKBP1A, CNDP2, PPDPF, CGAS, TPM3, ARHGDIB, UGGT1, SRRM2, SMG7, HK1, SLAIN2, NEK7, IGBP1, AP3S1, LARP7, ID2, SOCS6, YBX1, SRSF3, DENR, AP2M1, TCEAL4, MAP4, UBL3, UBAP2, ATG3, RAB5IF, TTC1, RMDN3, SERPINB1, SAT1, AGPAT3, KTN1, PSMD3, PFDN1, PCCB, HECTD1, WASHC2C, MITF, B2M, SNRPC, SLC16A3, CEBPZOS, THOC2, SNX14, MTCH1, USP34, LARP4B, ELF1, DMAC2L, PRPF40A, H1-4, SPG11, NUFIP2, NRAS, HLA-DRA, AFTPH, DRAM2, BIRC2, SEM1, EHD4, ATG12, CASP1, R3HDM1, ACOT7, ACTR2, HIPK2, CLIC2, SAFB, UBE2D2, VPS13C, PARP14, NMD3, UBE2Q1, NNT, RPS7, CAP1, SMAP1, RNF13, METAP2, LILRB1, MRPL41

Column: Table_5.xlsx-senescent_MФ-Genes
Caption: those macrophage states with a minimum of 30 DE genes between COPD and control (**Table S5**)  Click here for additional data file
Genes (321): ZC3H13, CYTH1, PAXBP1, SH3BGRL, EIF4G2, ARPC2, VCAN, TPM3, RPS11, VPS35, IGSF6, NCEH1, ANKRD12, PARP4, PPT1, DNAJA1, ITSN2, VIM, AHNAK, BNIP2, SCAF11, CALR, ADAM10, UTRN, CSDE1, BLTP1, NIPBL, SERF2, SAMHD1, VCP, HLA-DRB1, SLTM, GRB2, SPRED1, ALCAM, LUC7L3, RPS8, PTPRC, KTN1, VAMP8, KIF5B, PLXDC2, OSBPL11, BCAP31, BPTF, RPS6, OLR1, ACTR2, TTC14, HP1BP3, GPCPD1, TXNIP, ZNF638, CSTB, HNRNPA2B1, CYBB, UBB, GRK3, NRIP1, HSP90B1, EZR, ASAP1, CAST, RPL35, RPS18, MRC1, LARS1, ACP5, APLP2, SLF2, TMED5, RHOA, CTNNA1, KMT2C, IRAK3, PRRC2C, PHF20L1, PICALM, FLNA, PDK4, TUT7, COX4I1, DOCK11, SEPTIN11, MIS18BP1, PKM, S100A6, COTL1, CD44, IQGAP1, TMSB4X, PRPF40A, RAP1A, HADHA, LAMP2, SP100, LPL, IFNGR1, DYNC1H1, TAX1BP1, CLEC7A, MT-ND4, SPCS3, CYP27A1, EML4, DMXL2, RBM39, ACTB, YWHAE, MYL6, ZNF706, SLC8A1, LCP1, RBPJ, MFSD1, VSIG4, ACAP2, RMDN3, ERBIN, MAP4, DDX5, ROCK1, CD46, FKBP15, PTAFR, FYB1, PSMA7, MT-CYB, PTMA, ENO1, MYO5A, NEMF, YBX1, DOCK8, CORO1C, GPRIN3, SLC31A1, WAPL, SF3B1, CMTM6, LYST, BRWD1, EIF4G1, DIAPH2, IPO7, HLA-A, ARFGEF1, MT-ATP6, CCDC93, GNAI2, PTPN12, PRKDC, PABPC1, DHX36, ZFAND5, MEF2A, MSR1, SPN, CANX, PAK2, RDX, SLK, SDCBP, GOLGB1, TRPM7, UBR5, TM9SF3, LIPA, OS9, SYNCRIP, YWHAH, LST1, SLA, EVL, HDLBP, EIF1, SYF2, HNRNPK, ARHGDIB, KIDINS220, ATP6V0B, LAMP1, LACTB, CD163, FBP1, PCM1, GSPT1, LTA4H, CD164, CAP1, HSPA5, MT-ND4L, SKAP2, NAP1L1, MACF1, LAPTM5, PDIA3, RTN3, MACROH2A1, SERINC1, GLUL, CNBP, KCTD12, HLA-E, SNX2, ATM, MSN, GSN, TNFAIP2, DIAPH1, EIF3A, SETX, ARHGAP18, MYO9B, RANBP2, BIRC6, MT-CO2, XIAP, TFEC, CHD1, NIN, RNF149, HNRNPU, DAB2, SLFN11, CTSB, IGF2R, USP15, TPR, PSAP, MT-CO3, CDC50A, SON, TAOK3, RAB10, FCGR3A, C6orf62, GPBP1, TMBIM6, ID2, PPP1R12A, EEA1, TRIP12, PDIA6, GLG1, GGA2, PHF3, NCF2, CD63, XPO1, ANXA5, DENND4C, ATP6AP2, TMOD3, LRRFIP1, LNPEP, C11orf58, CCDC88A, KMT2E, CLTC, FCHO2, EEF1A1, CNTRL, NFE2L2, AKAP9, MT-CO1, CD81, VASP, FMNL2, AKAP13, ATP9B, ME2, APBB1IP, NUCLEOLIN, U2SURP, GSTO1, BOD1L1, RIOK3, RPL4, VMP1, HNRNPH1, IFI27, HSP90AB1, CHD9, BACH1, GOLIM4, CALM1, PPIP5K2, PECAM1, CDV3, SYK, TNRC6B, CD74, LIMS1, B2M, DBI, ITGAX, PLBD1, TGOLN2, C1orf162, SLCO2B1, SH3GLB1, XRCC5, CAPG, ABHD2, PTGES3, PDCD10, N4BP2L2, TLN1, STX7, TPM4, SQSTM1, ITGB1, MYCBP2, PLCB2, OSBPL8, EMILIN2, ACTR3, PLEC, HERC1, RPL5
